Paper: PMC11574994
Source: Rummagene, which extracts columns of genes from supplementary tables. Genes are given as human symbols even where the study used another organism, and not in the table's order.

Column: 13148_2024_Article_1776.nxml-Table_1-Gene_ID
Genes (30): ABI3 C1QA CANT1 CD244 CD247 CD3D CD3E CD3G CD48 CDH26 CPA3 CST1 CST2 CXCR6 FASLG FCGR3A FETUB GIMAP6 KCNJ16 MS4A6A NKG7 NLRC3 NTRK2 PRF1 PYHIN1 SCGB3A1 SLAMF6 THEMIS TPSAB1 TYROBP

Column: 13148_2024_Article_1776.nxml-Table_2-Gene_ID
Genes (30): BPIFA1 CCL26 CCL5 CCR5 CD244 CD247 CD3D CD3E CD3G CD48 CD8A CSF1R CXCR6 FCGR3A HLA-DQA1 HLA-DQB1 HLA-DRB5 IL10RA IL12RB1 IL33R ITK KLRK1 LCK PIK3R5 POMC PRF1 PTPRC SCGB3A1 SLC40A1 ZAP70

Column: 13148_2024_Article_1776.nxml-Table_3-Unnamed_0
Genes (29): ABO ADTRP ALOX15 ANO1 C3orf70 CBX3 CCL26 CDH26 CEP72 CISH CMYA5 CPA3 CST1 CST2 DHX35 FETUB GALNT17 GCNT4 GSN HS3ST4 ITLN1 NTRK2 PCSK6 RUSC1 SLC24A3 SLC45A4 SLC7A1 TPSAB1 TPSB2

Column: 13148_2024_Article_1776.nxml-Table_4-Unnamed_0
Genes (38): ALOX15 ANO1 ASAP3 BDKRB1 CAPN14 CASP4 CCK CCL5 CD3G CD55 CD6 CD74 CDH26 CPA3 CST1 CTSC CXCR6 ELOVL5 EPHA4 GJB4 GSN HLA-DMB HLA-DOA HNRNPA1 HOMER2 ITLN1 KAZALD1 KLRB1 MAP3K4 MARCHF3 NDC80 NTRK2 SERPINB2 SLC16A9 SLC2A1 ST6GAL1 TPSAB1 VWF

Column: 13148_2024_1776_MOESM2_ESM.xlsx-compare_snps_vs_10mmethylation-gene
Genes (725): A2M ABCB1 ABHD12B ABHD17C ABI3 ABLIM3 ABO ACAP1 ACKR2 ACOT1 ACOX2 ACP5 ACSL5 ACSM1 ACSS3 ACY3 ADA ADAM19 ADAM32 ADAMDEC1 ADAMTS9 ADAP2 ADCY7 ADGRE2 ADGRG5 ADGRL1 ADRA2A ADSS1 ADTRP AFAP1L1 AGAP2 AIF1 AIM2 AKR1B15 ALDH5A1 ALOX15 ALOX5AP AMIGO1 AMTN ANKDD1A ANO1 ANXA6 AOAH APBA2 APBB1IP APIP APOE APOL6 ARHGAP15 ARHGAP25 ARHGAP40 ARHGAP9 ARL16 ASB2 ASF1A ATG16L1 ATL1 ATP6V0E2 B2M B3GALT5 B3GNT6 BANK1 BCL11B BCL2A1 BKGD BMP8A BPGM BPIFA1 BTN3A1 BTN3A2 BTN3A3 C19orf33 C1QA C1QB C1QC C1orf141 C2 C2orf72 C3 C3AR1 C3orf70 C4orf33 CACHD1 CALHM2 CAMK4 CANT1 CAPN14 CAPN2 CASP1 CBX3 CCDC112 CCK CCL26 CCL4 CCL4L2 CCL5 CCR1 CCR5 CCZ1 CCZ1B CD101 CD14 CD163 CD2 CD226 CD244 CD247 CD300A CD37 CD3D CD3E CD3G CD44 CD48 CD5 CD52 CD53 CD6 CD68 CD7 CD84 CD86 CD8A CD8B CD93 CD96 CDC42EP2 CDH26 CDK11A CELF2 CEP72 CHDH CHMP4C CHP2 CHURC1 CHURC1-FNTB CIITA CISH CLCA1 CLDN8 CLEC12A CLEC2D CLTCL1 CMIP CMKLR1 CMYA5 CNTN1 COPG2 CORO1A COTL1 COX7A1 COX7A2L CPA3 CPNE1 CPSF1 CRTAM CSF1R CSF2RB CSF3R CST1 CST2 CST7 CTSC CTSL CTSO CTSW CWF19L1 CX3CR1 CXCR1 CXCR6 CYBRD1 CYP2B6 CYP2E1 CYP39A1 CYP4B1 CYP4F11 CYRIA CYTH4 CYTIP DCST2 DDIT4L DDTL DDX1 DDX11 DECR1 DEMA1 DENND1C DGCR6 DGKD DHX35 DHX57 DNAJC12 DNLZ DNM1 DOCK10 DOCK2 DOK1 DOK2 DOK3 DPP4 DQX1 DSE DUOX2 DUOXA2 ECHDC3 ECM2 EDIL3 ELMO1 ELOVL5 EMC9 ENC1 ENG ENTPD1 ENTPD6 EPDR1 EPHA4 EPHB2 ERAP2 ERV3-1 ESD ETS1 EVI2A EVI2B EXOSC6 FAHD1 FAM153A FAM20A FAM78A FASLG FBXL7 FCER1G FCGR1A FCGR2A FCGR2C FCGR3A FCGR3B FCHO1 FCRL6 FERMT3 FETUB FEZF1 FGD2 FGF11 FGL2 FGR FLI1 FMNL1 FMNL3 FN3KRP FNDC4 FOLR2 FPR1 FPR3 FSTL1 FUT2 FYB1 G0S2 GABRB3 GALNT10 GALNT17 GALNT18 GAMT GATM GBP2 GBP3 GBP4 GBP5 GCNT2 GCNT3 GCNT4 GCSH GFI1 GGT1 GGT7 GGTA1 GIMAP2 GIMAP4 GIMAP5 GIMAP6 GIMAP7 GIMAP8 GLO1 GMFG GNAL GNG2 GNGT2 GNPNAT1 GOLGA8B GPR132 GPR153 GPR171 GPR18 GPR65 GPR68 GPRIN3 GPX7 GRAP2 GRK5 GSN GSTA1 GSTM1 GSTM4 GSTO2 GSTT1 GSTT2 GSTT2B GULP1 GYPC GZMA GZMB GZMH GZMM HAS3 HAUS4 HAVCR2 HCK HCST HDC HEATR4 HGD HIC1 HID1 HK2 HLA-DMA HLA-DMB HLA-DOA HLA-DPA1 HLA-DPB1 HLA-DQA1 HLA-DQB1 HLA-DQB2 HLA-DRA HLA-DRB1 HLA-DRB5 HNRNPLL HORMAD1 HPDL HS3ST4 HS3ST6 HSD3B7 IFI27L2 IFI30 IGSF6 IKZF1 IKZF3 IL10RA IL12RB1 IL17RB IL18R1 IL18RAP IL21R IL2RB IL32 IL33R IL4I1 INPP5D IRF8 ITGA1 ITGA4 ITGAE ITGAL ITGAX ITGB2 ITGB3BP ITGB7 ITK ITLN1 JAK3 KBTBD11 KCNA3 KCNJ16 KCNJ5 KCNS3 KIAA0513 KLHDC7B KLRB1 KLRC1 KLRC2 KLRC3 KLRC4 KLRD1 KLRK1 KRT24 KRT39 KRT40 LAIR1 LAPTM5 LAT2 LBX2 LCK LCP1 LCP2 LDHC LGALS7 LGALS9B LGI1 LILRB2 LILRB4 LIMD2 LKAAEAR1 LPXN LRATD1 LRRC25 LRRC31 LRRC37A LRRC37A2 LRRC75B LRRC8C LST1 LTB LY86 LY9 LYN LYSMD2 LZTFL1 MAB21L4 MAF MAN1A1 MAP3K14 MAP4K1 MASTL MCOLN2 MCTP1 MDFI MDFIC MED12L MEF2C MFAP3L MFGE8 MFNG MGAT4A MMP1 MNDA MOCOS MOCS1 MPEG1 MRI1 MRPL21 MS4A1 MS4A4A MS4A6A MS4A7 MSMB MSR1 MXRA7 MYO1C MYO1F MYO1G MYO7A MZT2A NAMPT NARS2 NBPF3 NCF1 NCF4 NCKAP1L NEDD9 NFASC NFE2L3 NGRN NKG7 NLGN2 NLRC3 NMRK1 NMUR1 NOM1 NOMO3 NPDC1 NPTXR NQO2 NRXN3 NT5DC2 NTPCR NTRK2 NUDT2 OCEL1 OLFML3 OTULINL P2RX7 P2RY6 PADI3 PAG1 PALD1 PAPSS2 PARP15 PARVG PCDH20 PCSK6 PDCD1 PDE4B PDHB PDIA5 PDPR PDZK1IP1 PECAM1 PHLDB2 PIK3AP1 PIK3CG PIK3R5 PIK3R6 PILRA PILRB PLD4 PLEK PLEKHN1 PLEKHO1 PLOD2 PLXND1 PMP22 POLR2J2 POMC POMZP3 POSTN POU2AF2 PPIL3 PPP1R18 PRCP PRDX6 PREX1 PRF1 PRKCQ PROCR PRODH PSCA PSMB8 PSMB9 PSMG1 PSTPIP1 PTAFR PTGR1 PTGS1 PTN PTPN22 PTPN7 PTPRC PTPRCAP PVRIG PXDN PYGL PYHIN1 PYROXD1 PYROXD2 RAB8B RAC2 RASA4 RASA4B RASAL3 RASIP1 RASSF2 RCSD1 RGS17 RHOF RNASE6 RND2 RNF150 RPH3AL RPL17-C18orf32 RPS26 RTN4R RUNX3 RUSC1 S100A13 SAMD9L SAMHD1 SAPCD2 SCGB3A1 SCIMP SCML4 SCPEP1 SDS SEC14L3 SELL SEMA3E SEMA7A SERHL2 SERPINB9 SERPINE1 SERPINF2 SETD9 SFMBT2 SFXN4 SGPP1 SH2D2A SH2D3C SH3BP5 SH3YL1 SHC2 SIDT1 SIGLEC10 SIRAL2 SIRPG SIT1 SLA SLA2 SLAMF1 SLAMF6 SLAMF7 SLAMF8 SLC16A14 SLC16A4 SLC18A2 SLC18B1 SLC1A1 SLC22A16 SLC24A3 SLC26A4 SLC28A2 SLC2A3 SLC39A4 SLC40A1 SLC44A5 SLC45A4 SLC5A5 SLC7A1 SLC8A1 SLC9A3 SLC9B2 SLCO2B1 SLFN12L SMIM10L1 SMIM31 SMPDL3B SMTN SNTG2 SNW1 SNX10 SNX20 SORD SP140 SPATA20 SPATC1L SPDEF SPESP1 SPI1 SPN SPSB2 SPTBN5 SRGN SSPN ST3GAL3 ST6GAL1 ST8SIA4 STAB1 STAT1 STAT4 STEAP1 STEAP2 SUMO2 SYNM SYT8 TAF4B TAGAP TARP TAS2R43 TBC1D10C TBXAS1 TFF3 TGFBI THEM4 THEMIS THEMIS2 THNSL2 TIGIT TIPE2 TLCD3A TLR10 TM6SF1 TMC8 TMEM14A TMEM176B TMEM184B TMEM204 TMEM220 TMEM38B TMEM71 TMTC1 TNFRSF1B TNFRSF6B TNFSF13B TNFSF14 TOX TPSAB1 TPSB2 TRAF1 TRAF3IP3 TRAK1 TRAM1L1 TRIB3 TRPM2 TRPV2 TRPV6 TSPAN15 TSPAN33 TTC27 TTC38 TUBB2B TYROBP TYW1B UBASH3A UGT2B7 UMAD1 UNC13D UPK1B VASH1 VAV2 VWDE VWF WDFY4 WDR18 WFDC3 WIPF1 XXYLT1 ZAP70 ZDHHC7 ZEB2 ZFAND2A ZG16B ZNF100 ZNF117 ZNF155 ZNF215 ZNF266 ZNF467 ZNF880 ZNG1A

Column: 13148_2024_1776_MOESM2_ESM.xlsx-Table_S2_A-gene
Genes (187): ABHD12B ABLIM3 ACOT1 ACSM1 ADAM32 AFAP1L1 AKR1B15 AMIGO1 AMTN ANKDD1A APIP ARL16 ATP6V0E2 B3GALT5 BKGD BPGM BPIFA1 C19orf33 C4orf33 CAPN2 CCZ1 CCZ1B CHMP4C CHP2 CHURC1 CHURC1-FNTB CLEC12A CLTCL1 CNTN1 COPG2 COX7A2L CPNE1 CPSF1 CWF19L1 CYBRD1 CYP2B6 CYP4B1 CYP4F11 DCST2 DDTL DDX11 DEMA1 DGCR6 DNLZ DNM1 ECHDC3 EMC9 ERAP2 ERV3-1 EXOSC6 FAHD1 FAM153A FN3KRP FSTL1 FUT2 GATM GBP3 GGT1 GGT7 GLO1 GNAL GNPNAT1 GPX7 GSTM1 GSTM4 GSTT1 GSTT2 GSTT2B GULP1 HAUS4 HEATR4 HLA-DRB5 HORMAD1 HSD3B7 IFI27L2 ITGB3BP KBTBD11 KCNS3 KRT24 KRT39 KRT40 LDHC LGALS7 LGALS9B LKAAEAR1 LRATD1 LRRC37A LRRC37A2 LRRC75B MAB21L4 MASTL MED12L MFAP3L MFGE8 MMP1 MOCOS MRI1 MRPL21 MSMB MXRA7 MZT2A NARS2 NBPF3 NFASC NFE2L3 NMRK1 NOM1 NOMO3 NQO2 NTPCR NUDT2 OCEL1 PCDH20 PILRA PILRB PLOD2 POLR2J2 POMZP3 PPIL3 PSCA PSMG1 PTAFR PTGR1 PTN PYGL PYROXD1 PYROXD2 RASIP1 RGS17 RPL17-C18orf32 RPS26 S100A13 SCPEP1 SERHL2 SERPINE1 SETD9 SFXN4 SH3BP5 SH3YL1 SIRAL2 SLC16A14 SLC16A4 SLC1A1 SLC22A16 SLC28A2 SLC44A5 SMIM10L1 SMIM31 SMPDL3B SORD SPATA20 SPATC1L SPSB2 SPTBN5 ST3GAL3 STEAP1 STEAP2 SYNM TAF4B TAS2R43 THEM4 THNSL2 TMEM204 TMEM220 TMEM38B TMTC1 TRIB3 TSPAN15 TSPAN33 TTC38 TUBB2B TYW1B UGT2B7 UMAD1 VAV2 VWDE WDR18 WFDC3 XXYLT1 ZFAND2A ZNF100 ZNF117 ZNF155 ZNF215 ZNF266 ZNF880 ZNG1A

Column: 13148_2024_1776_MOESM2_ESM.xlsx-Table_S2_B-gene
Genes (538): A2M ABCB1 ABHD17C ABI3 ABO ACAP1 ACKR2 ACOX2 ACP5 ACSL5 ACSS3 ACY3 ADA ADAM19 ADAMDEC1 ADAMTS9 ADAP2 ADCY7 ADGRE2 ADGRG5 ADGRL1 ADRA2A ADSS1 ADTRP AGAP2 AIF1 AIM2 ALDH5A1 ALOX15 ALOX5AP ANO1 ANXA6 AOAH APBA2 APBB1IP APOE APOL6 ARHGAP15 ARHGAP25 ARHGAP40 ARHGAP9 ASB2 ASF1A ATG16L1 ATL1 B2M B3GNT6 BANK1 BCL11B BCL2A1 BMP8A BTN3A1 BTN3A2 BTN3A3 C1QA C1QB C1QC C1orf141 C2 C2orf72 C3 C3AR1 C3orf70 CACHD1 CALHM2 CAMK4 CANT1 CAPN14 CASP1 CBX3 CCDC112 CCK CCL26 CCL4 CCL4L2 CCL5 CCR1 CCR5 CD101 CD14 CD163 CD2 CD226 CD244 CD247 CD300A CD37 CD3D CD3E CD3G CD44 CD48 CD5 CD52 CD53 CD6 CD68 CD7 CD84 CD86 CD8A CD8B CD93 CD96 CDC42EP2 CDH26 CDK11A CELF2 CEP72 CHDH CIITA CISH CLCA1 CLDN8 CLEC2D CMIP CMKLR1 CMYA5 CORO1A COTL1 COX7A1 CPA3 CRTAM CSF1R CSF2RB CSF3R CST1 CST2 CST7 CTSC CTSL CTSO CTSW CX3CR1 CXCR1 CXCR6 CYP2E1 CYP39A1 CYRIA CYTH4 CYTIP DDIT4L DDX1 DECR1 DENND1C DGKD DHX35 DHX57 DNAJC12 DOCK10 DOCK2 DOK1 DOK2 DOK3 DPP4 DQX1 DSE DUOX2 DUOXA2 ECM2 EDIL3 ELMO1 ELOVL5 ENC1 ENG ENTPD1 ENTPD6 EPDR1 EPHA4 EPHB2 ESD ETS1 EVI2A EVI2B FAM20A FAM78A FASLG FBXL7 FCER1G FCGR1A FCGR2A FCGR2C FCGR3A FCGR3B FCHO1 FCRL6 FERMT3 FETUB FEZF1 FGD2 FGF11 FGL2 FGR FLI1 FMNL1 FMNL3 FNDC4 FOLR2 FPR1 FPR3 FYB1 G0S2 GABRB3 GALNT10 GALNT17 GALNT18 GAMT GBP2 GBP4 GBP5 GCNT2 GCNT3 GCNT4 GCSH GFI1 GGTA1 GIMAP2 GIMAP4 GIMAP5 GIMAP6 GIMAP7 GIMAP8 GMFG GNG2 GNGT2 GOLGA8B GPR132 GPR153 GPR171 GPR18 GPR65 GPR68 GPRIN3 GRAP2 GRK5 GSN GSTA1 GSTO2 GYPC GZMA GZMB GZMH GZMM HAS3 HAVCR2 HCK HCST HDC HGD HIC1 HID1 HK2 HLA-DMA HLA-DMB HLA-DOA HLA-DPA1 HLA-DPB1 HLA-DQA1 HLA-DQB1 HLA-DQB2 HLA-DRA HLA-DRB1 HNRNPLL HPDL HS3ST4 HS3ST6 IFI30 IGSF6 IKZF1 IKZF3 IL10RA IL12RB1 IL17RB IL18R1 IL18RAP IL21R IL2RB IL32 IL33R IL4I1 INPP5D IRF8 ITGA1 ITGA4 ITGAE ITGAL ITGAX ITGB2 ITGB7 ITK ITLN1 JAK3 KCNA3 KCNJ16 KCNJ5 KIAA0513 KLHDC7B KLRB1 KLRC1 KLRC2 KLRC3 KLRC4 KLRD1 KLRK1 LAIR1 LAPTM5 LAT2 LBX2 LCK LCP1 LCP2 LGI1 LILRB2 LILRB4 LIMD2 LPXN LRRC25 LRRC31 LRRC8C LST1 LTB LY86 LY9 LYN LYSMD2 LZTFL1 MAF MAN1A1 MAP3K14 MAP4K1 MCOLN2 MCTP1 MDFI MDFIC MEF2C MFNG MGAT4A MNDA MOCS1 MPEG1 MS4A1 MS4A4A MS4A6A MS4A7 MSR1 MYO1C MYO1F MYO1G MYO7A NAMPT NCF1 NCF4 NCKAP1L NEDD9 NGRN NKG7 NLGN2 NLRC3 NMUR1 NPDC1 NPTXR NRXN3 NT5DC2 NTRK2 OLFML3 OTULINL P2RX7 P2RY6 PADI3 PAG1 PALD1 PAPSS2 PARP15 PARVG PCSK6 PDCD1 PDE4B PDHB PDIA5 PDPR PDZK1IP1 PECAM1 PHLDB2 PIK3AP1 PIK3CG PIK3R5 PIK3R6 PLD4 PLEK PLEKHN1 PLEKHO1 PLXND1 PMP22 POMC POSTN POU2AF2 PPP1R18 PRCP PRDX6 PREX1 PRF1 PRKCQ PROCR PRODH PSMB8 PSMB9 PSTPIP1 PTGS1 PTPN22 PTPN7 PTPRC PTPRCAP PVRIG PXDN PYHIN1 RAB8B RAC2 RASA4 RASA4B RASAL3 RASSF2 RCSD1 RHOF RNASE6 RND2 RNF150 RPH3AL RTN4R RUNX3 RUSC1 SAMD9L SAMHD1 SAPCD2 SCGB3A1 SCIMP SCML4 SDS SEC14L3 SELL SEMA3E SEMA7A SERPINB9 SERPINF2 SFMBT2 SGPP1 SH2D2A SH2D3C SHC2 SIDT1 SIGLEC10 SIRPG SIT1 SLA SLA2 SLAMF1 SLAMF6 SLAMF7 SLAMF8 SLC18A2 SLC18B1 SLC24A3 SLC26A4 SLC2A3 SLC39A4 SLC40A1 SLC45A4 SLC5A5 SLC7A1 SLC8A1 SLC9A3 SLC9B2 SLCO2B1 SLFN12L SMTN SNTG2 SNW1 SNX10 SNX20 SP140 SPDEF SPESP1 SPI1 SPN SRGN SSPN ST6GAL1 ST8SIA4 STAB1 STAT1 STAT4 SUMO2 SYT8 TAGAP TARP TBC1D10C TBXAS1 TFF3 TGFBI THEMIS THEMIS2 TIGIT TIPE2 TLCD3A TLR10 TM6SF1 TMC8 TMEM14A TMEM176B TMEM184B TMEM71 TNFRSF1B TNFRSF6B TNFSF13B TNFSF14 TOX TPSAB1 TPSB2 TRAF1 TRAF3IP3 TRAK1 TRAM1L1 TRPM2 TRPV2 TRPV6 TTC27 TYROBP UBASH3A UNC13D UPK1B VASH1 VWF WDFY4 WIPF1 ZAP70 ZDHHC7 ZEB2 ZG16B ZNF467
